Source: Rummagene, which extracts columns of genes from supplementary tables. Genes are given as human symbols even where the study used another organism, and not in the table's order.

Genes (5): IFIH1, MEFV, NDP, NLRC4, SAMHD1
Column: RU-62-193903.nxml-Table_I-Genes_AID_associated

Paper: PMC11635618
